Gene lists read by software from the paper's tables and supplementary files (Rummagene). Names were converted to human gene symbols, whatever the organism studied; row order is not kept.

Genes (767): ABCB1, ABCC1, ABCC9, ABCG2, ABHD6, ABL1, ACACB, ACHE, ACP1, ACP3, ADA, ADAM17, ADAMTS5, ADH1A, ADH1B, ADH1C, ADH7, ADK, ADORA1, ADORA2A, ADORA2B, ADORA3, ADRA1A, ADRA1B, ADRA1D, ADRA2A, ADRA2B, ADRA2C, ADRB1, ADRB2, ADRB3, AGPAT2, AGTR1, AHCY, AHR, AKR1B1, AKR1B10, AKR1C1, AKR1C2, AKR1C3, AKR1C4, AKT1, AKT2, ALDH1A1, ALDH2, ALDH3A1, ALK, ALOX15, ALOX5, ALOX5AP, ALPL, ANPEP, APOB, APP, AR, ARG1, ASAH1, ATAD2, ATM, ATP12A, ATR, AURKA, AURKB, AVPR1A, AVPR2, AXL, BACE1, BACE2, BAZ2A, BAZ2B, BCHE, BCL2, BCL2L1, BDKRB1, BDKRB2, BMP1, BRAF, BRD1, BRD2, BRD3, BRD4, BRPF1, BRS3, BTK, C5AR1, CA1, CA12, CA13, CA14, CA2, CA3, CA4, CA5A, CA5B, CA6, CA7, CA9, CACNA1C, CACNA1G, CACNA2D1, CACNA2D2, CAPN1, CAPN2, CASP1, CASP3, CASP7, CASR, CBR1, CCKBR, CCNT1, CCR1, CCR2, CCR3, CCR9, CD38, CD81, CDA, CDC25A, CDC25B, CDC25C, CDC45, CDC7, CDK1, CDK19, CDK2, CDK4, CDK8, CDK9, CELA1, CES1, CES2, CETP, CFD, CHEK1, CHEK2, CHIA, CHRM1, CHRM2, CHRM3, CHRM4, CHRM5, CHRNA7, CHUK, CIT, CLK1, CLK2, CLK3, CLK4, CMA1, CNR1, CNR2, COMT, CPT1A, CPT2, CREBBP, CRHR1, CSF1R, CSK, CSNK1A1, CSNK1D, CSNK1E, CSNK1G1, CSNK1G2, CSNK2A1, CSNK2A2, CTRC, CTSB, CTSC, CTSG, CTSH, CTSK, CTSL, CTSS, CTSV, CXCR2, CYP11B1, CYP11B2, CYP17A1, CYP19A1, CYP1A1, CYP1A2, CYP1B1, CYP24A1, CYP26A1, CYP2A6, CYP2C19, CYP2C9, CYP2D6, CYP3A4, CYP51A1, DAO, DCK, DCTPP1, DDR1, DHCR7, DHFR, DHODH, DNM1, DNMT3A, DPP4, DRD1, DRD2, DRD3, DRD4, DRD5, DTYMK, DUSP3, DUT, DYRK1A, DYRK1B, DYRK2, EDNRA, EDNRB, EEF2K, EGFR, EGLN1, EIF2AK2, EIF2AK3, ELANE, ENPP2, EP300, EPHA1, EPHA2, EPHA3, EPHA4, EPHA5, EPHA7, EPHA8, EPHB1, EPHB2, EPHB3, EPHB4, EPHX1, EPHX2, ERBB2, ERN1, ESR1, ESR2, ESRRB, ESRRG, EZR, F10, F13A1, F2, F2R, F3, FAAH, FABP1, FABP2, FABP3, FABP4, FABP5, FADS1, FAP, FASN, FBP1, FDFT1, FFAR1, FGF1, FGF2, FGFR1, FGFR2, FKBP1A, FLT1, FLT3, FLT4, FOLH1, FRK, FTO, FUCA1, FUT7, FYN, G6PD, GAA, GABBR1, GABRA1, GABRA2, GABRA5, GABRR1, GALR3, GAPDH, GBA1, GCGR, GCK, GHSR, GLI1, GLI2, GLO1, GLRA1, GNRHR, GPBAR1, GPR39, GPR55, GRIA1, GRIA4, GRIN2B, GRK1, GRK2, GRM1, GRM2, GRM4, GRM5, GSK3A, GSK3B, GSR, GSTK1, GUSB, GYS1, HAO1, HASPIN, HCAR2, HCK, HCRTR1, HCRTR2, HDAC1, HDAC10, HDAC11, HDAC2, HDAC3, HDAC4, HDAC5, HDAC6, HDAC7, HDAC8, HDAC9, HIF1A, HMGCR, HPGD, HPGDS, HPSE, HRH1, HRH2, HRH3, HRH4, HSD11B1, HSD11B2, HSD17B1, HSD17B2, HSD17B3, HSD3B1, HSF1, HSP90AA1, HSP90AB1, HSP90B1, HSPA1A, HSPA5, HSPA8, HTR1A, HTR1B, HTR1D, HTR2A, HTR2B, HTR2C, HTR4, HTR5A, HTR6, HTR7, HTT, ICAM1, ICMT, IDH1, IDO1, IGF1R, IKBKB, IKBKE, IL1B, IL2, IL6ST, ILK, IMPDH1, IMPDH2, INSR, IRAK4, ITGAL, ITK, JAK1, JAK2, JAK3, JUN, KAT2B, KCNA3, KCNA5, KCNH2, KCNJ1, KCNK3, KCNMA1, KCNQ1, KDM1A, KDM2A, KDM3A, KDM4A, KDM4C, KDM4E, KDM5A, KDM5C, KDM6B, KDR, KIF11, KIF20A, KIT, LCK, LDHA, LDLR, LGALS3, LGALS4, LGALS8, LIMK1, LIMK2, LIPE, LNPEP, LRRK2, LTA4H, LTB4R, MAOA, MAOB, MAP2K1, MAP2K2, MAP2K3, MAP3K12, MAP3K14, MAP3K19, MAP3K20, MAP3K5, MAP3K7, MAP3K8, MAPK1, MAPK10, MAPK11, MAPK13, MAPK14, MAPK3, MAPK8, MAPK9, MAPKAPK2, MAPT, MC4R, MCHR1, MCL1, MDM2, MDM4, MELK, MEN1, MERTK, MET, METAP1, METAP2, MGAM, MGAT3, MGLL, MGMT, MIF, MKNK1, MKNK2, MME, MMP1, MMP12, MMP13, MMP2, MMP3, MMP7, MMP8, MMP9, MPEG1, MPI, MPO, MTAP, MTNR1A, MTNR1B, MTOR, MTTP, MYLK, MYLK2, NAAA, NAALAD2, NAE1, NAMPT, NEK2, NFE2L2, NGFR, NISCH, NLRP3, NMUR2, NOD1, NOS1, NOS2, NOS3, NOTUM, NOX1, NOX4, NPC1L1, NPY1R, NPY5R, NQO1, NQO2, NR1H2, NR1H3, NR1H4, NR1I2, NR1I3, NR3C1, NR3C2, NR4A1, NRAS, NTRK1, NTRK3, NUDT1, OGA, OGFRL1, OPRD1, OPRK1, OPRL1, OPRM1, OXTR, P2RX3, P2RX7, P2RY12, PAM, PARP1, PARP2, PDE10A, PDE11A, PDE1B, PDE1C, PDE2A, PDE3A, PDE3B, PDE4A, PDE4B, PDE4C, PDE4D, PDE5A, PDE7A, PDE8B, PDE9A, PDGFRA, PDGFRB, PDK1, PDPK1, PFKFB3, PGGT1B, PGK1, PGR, PHF8, PHLPP2, PHOSPHO1, PI4KB, PIK3CA, PIK3CB, PIK3CD, PIK3CG, PIM1, PIM2, PIM3, PIN1, PIP4K2C, PLA2G10, PLA2G1B, PLA2G2A, PLA2G4A, PLA2G7, PLAU, PLG, PLK1, PLK2, PLK4, PNMT, PNP, PNPLA2, POLA1, POLB, PORCN, PPARA, PPARD, PPARG, PPIA, PPME1, PPOX, PPP1CA, PREP, PRF1, PRKACA, PRKCA, PRKCB, PRKCD, PRKCE, PRKCG, PRKCH, PRKCQ, PRKCZ, PRKDC, PRMT3, PRSS1, PSEN1, PSMB5, PTAFR, PTGER1, PTGER2, PTGER3, PTGER4, PTGES, PTGFR, PTGIR, PTGS1, PTGS2, PTK2B, PTK6, PTPN1, PTPN2, PTPN6, PTPRC, PTPRF, PTPRS, PYGL, PYGM, QPCT, QPCTL, RAF1, RAPGEF4, RARA, RARB, RARG, RBP4, RELA, RET, RGS4, RGS8, RHOA, RIPK2, ROCK1, ROCK2, RORA, RORB, RORC, RPS27, RPS6KA1, RPS6KA2, RPS6KA3, RPS6KB1, RXRA, RXRB, RXRG, S1PR1, S1PR3, SAE1, SCD, SCN10A, SCN2A, SCN3A, SCN4A, SCN5A, SCN8A, SCN9A, SELE, SERPINA6, SERPINE1, SGK1, SHBG, SHH, SIGMAR1, SIRT2, SLC10A2, SLC16A1, SLC18A2, SLC18A3, SLC1A1, SLC22A6, SLC28A2, SLC29A1, SLC5A1, SLC5A2, SLC5A4, SLC6A1, SLC6A11, SLC6A12, SLC6A13, SLC6A2, SLC6A4, SLC6A9, SLC8A1, SLC9A1, SMO, SMYD2, SNCA, SOAT1, SORD, SPHK1, SPHK2, SQLE, SRC, SRD5A1, SRD5A2, SREBF2, SRPK1, SSTR3, STAT3, STAT6, STK17A, STK17B, STS, SUMO1, SYK, TAAR1, TACR1, TACR2, TACR3, TAOK1, TAOK3, TBK1, TBXA2R, TBXAS1, TDO2, TEK, TERT, TGFBR1, TGM2, THRA, THRB, TK1, TK2, TLR4, TLR7, TLR8, TLR9, TMIGD3, TNF, TNFRSF1A, TNK2, TNKS, TNKS2, TNNI3K, TOP1, TOP2A, TPMT, TRAP1, TRIM24, TRPA1, TRPC3, TRPC6, TRPM8, TRPV1, TRPV3, TRPV4, TSPO, TTK, TTR, TUBB1, TUBB3, TYK2, TYMP, TYMS, TYR, TYRO3, UBA6, UGT2B7, UPP1, UQCRB, UTS2R, VCAM1, VCP, VDR, VEGFA, WEE1, WNT3A, XDH, XIAP, XPO1, YES1
Column: table1.xlsx-预测得到的靶点-ACHE
Caption: Click here for additional data file

Genes (811): ABCB1, ABCC1, ABCC9, ABCG2, ABHD6, ABL1, ACACB, ACHE, ACP1, ACP3, ADA, ADAM17, ADAMTS5, ADH1A, ADH1B, ADH1C, ADH7, ADK, ADORA1, ADORA2A, ADORA2B, ADORA3, ADRA1A, ADRA1B, ADRA1D, ADRA2A, ADRA2B, ADRA2C, ADRB1, ADRB2, ADRB3, AGPAT2, AGTR1, AHCY, AHR, AKR1B1, AKR1B10, AKR1C1, AKR1C2, AKR1C3, AKR1C4, AKT1, AKT2, ALDH1A1, ALDH2, ALDH3A1, ALK, ALOX15, ALOX5, ALOX5AP, ALPL, ANPEP, APH1A, APH1B, APOB, APP, AR, ARG1, ASAH1, ATAD2, ATM, ATP12A, ATR, AURKA, AURKB, AVPR1A, AVPR2, AXL, BACE1, BACE2, BAZ2A, BAZ2B, BCHE, BCL2, BCL2L1, BDKRB1, BDKRB2, BMP1, BRAF, BRD1, BRD2, BRD3, BRD4, BRPF1, BRS3, BTK, C5AR1, CA1, CA12, CA13, CA14, CA2, CA3, CA4, CA5A, CA5B, CA6, CA7, CA9, CACNA1C, CACNA1G, CACNA2D1, CACNA2D2, CAPN1, CAPN2, CAPNS1, CASP1, CASP3, CASP7, CASR, CBR1, CCKBR, CCNA1, CCNA2, CCNB1, CCNB2, CCNB3, CCNC, CCND1, CCND2, CCND3, CCNE1, CCNE2, CCNT1, CCR1, CCR2, CCR3, CCR9, CD38, CD81, CDA, CDC25A, CDC25B, CDC25C, CDC45, CDC7, CDK1, CDK19, CDK2, CDK3, CDK4, CDK5, CDK5R1, CDK8, CDK9, CELA1, CES1, CES2, CETP, CFD, CHEK1, CHEK2, CHIA, CHRM1, CHRM2, CHRM3, CHRM4, CHRM5, CHRNA3, CHRNA4, CHRNA7, CHRNB2, CHRNB4, CHUK, CIT, CLK1, CLK2, CLK3, CLK4, CMA1, CNR1, CNR2, COMT, CPT1A, CPT2, CREBBP, CRHR1, CSF1R, CSK, CSNK1A1, CSNK1D, CSNK1E, CSNK1G1, CSNK1G2, CSNK2A1, CSNK2A2, CTRC, CTSB, CTSC, CTSG, CTSH, CTSK, CTSL, CTSS, CTSV, CXCR2, CYP11B1, CYP11B2, CYP17A1, CYP19A1, CYP1A1, CYP1A2, CYP1B1, CYP24A1, CYP26A1, CYP2A6, CYP2C19, CYP2C9, CYP2D6, CYP3A4, CYP51A1, DAO, DBF4, DCK, DCTPP1, DDR1, DHCR7, DHFR, DHODH, DNM1, DNMT3A, DPP4, DRD1, DRD2, DRD3, DRD4, DRD5, DTYMK, DUSP3, DUT, DYRK1A, DYRK1B, DYRK2, EDNRA, EDNRB, EEF2K, EGFR, EGLN1, EIF2AK2, EIF2AK3, ELANE, ENPP2, EP300, EPHA1, EPHA2, EPHA3, EPHA4, EPHA5, EPHA7, EPHA8, EPHB1, EPHB2, EPHB3, EPHB4, EPHX1, EPHX2, ERBB2, ERN1, ESR1, ESR2, ESRRB, ESRRG, EZR, F10, F13A1, F2, F2R, F3, F7, FAAH, FABP1, FABP2, FABP3, FABP4, FABP5, FADS1, FAP, FASN, FBP1, FDFT1, FFAR1, FGF1, FGF2, FGFR1, FGFR2, FKBP1A, FLT1, FLT3, FLT4, FNTA, FNTB, FOLH1, FRK, FTO, FUCA1, FUT7, FYN, G6PD, GAA, GABBR1, GABBR2, GABRA1, GABRA2, GABRA3, GABRA5, GABRB2, GABRB3, GABRG2, GABRR1, GALR3, GAPDH, GBA1, GCGR, GCK, GHSR, GLI1, GLI2, GLO1, GLRA1, GNRHR, GPBAR1, GPR39, GPR55, GRIA1, GRIA4, GRIN1, GRIN2B, GRK1, GRK2, GRM1, GRM2, GRM4, GRM5, GSK3A, GSK3B, GSR, GSTK1, GUSB, GYS1, HAO1, HASPIN, HCAR2, HCK, HCRTR1, HCRTR2, HDAC1, HDAC10, HDAC11, HDAC2, HDAC3, HDAC4, HDAC5, HDAC6, HDAC7, HDAC8, HDAC9, HIF1A, HMGCR, HPGD, HPGDS, HPSE, HRH1, HRH2, HRH3, HRH4, HSD11B1, HSD11B2, HSD17B1, HSD17B2, HSD17B3, HSD3B1, HSF1, HSP90AA1, HSP90AB1, HSP90B1, HSPA1A, HSPA5, HSPA8, HTR1A, HTR1B, HTR1D, HTR2A, HTR2B, HTR2C, HTR4, HTR5A, HTR6, HTR7, HTT, ICAM1, ICMT, IDH1, IDO1, IGF1R, IKBKB, IKBKE, IL1B, IL2, IL6ST, ILK, IMPDH1, IMPDH2, INSR, IRAK4, ITGAL, ITGB2, ITK, JAK1, JAK2, JAK3, JUN, KAT2B, KCNA3, KCNA5, KCNH2, KCNJ1, KCNK3, KCNMA1, KCNQ1, KDM1A, KDM2A, KDM3A, KDM4A, KDM4C, KDM4E, KDM5A, KDM5C, KDM6B, KDR, KIF11, KIF20A, KIT, LCK, LDHA, LDLR, LGALS3, LGALS4, LGALS8, LIMK1, LIMK2, LIPE, LNPEP, LRRK2, LTA4H, LTB4R, MAOA, MAOB, MAP2K1, MAP2K2, MAP2K3, MAP3K12, MAP3K14, MAP3K19, MAP3K20, MAP3K5, MAP3K7, MAP3K8, MAPK1, MAPK10, MAPK11, MAPK13, MAPK14, MAPK3, MAPK8, MAPK9, MAPKAPK2, MAPT, MC4R, MCHR1, MCL1, MDM2, MDM4, MELK, MEN1, MERTK, MET, METAP1, METAP2, MGAM, MGAT3, MGLL, MGMT, MIF, MKNK1, MKNK2, MME, MMP1, MMP12, MMP13, MMP2, MMP3, MMP7, MMP8, MMP9, MPEG1, MPI, MPO, MTAP, MTNR1A, MTNR1B, MTOR, MTTP, MYLK, MYLK2, NAAA, NAALAD2, NAE1, NAMPT, NCSTN, NEK2, NFE2L2, NGFR, NISCH, NLRP3, NMUR2, NOD1, NOS1, NOS2, NOS3, NOTUM, NOX1, NOX4, NPC1L1, NPY1R, NPY5R, NQO1, NQO2, NR1H2, NR1H3, NR1H4, NR1I2, NR1I3, NR3C1, NR3C2, NR4A1, NRAS, NTRK1, NTRK3, NUDT1, OGA, OGFRL1, OPRD1, OPRK1, OPRL1, OPRM1, OXTR, P2RX3, P2RX7, P2RY12, PAM, PARP1, PARP2, PDE10A, PDE11A, PDE1B, PDE1C, PDE2A, PDE3A, PDE3B, PDE4A, PDE4B, PDE4C, PDE4D, PDE5A, PDE7A, PDE8B, PDE9A, PDGFRA, PDGFRB, PDK1, PDPK1, PFKFB3, PGGT1B, PGK1, PGR, PHF8, PHLPP2, PHOSPHO1, PI4KB, PIK3CA, PIK3CB, PIK3CD, PIK3CG, PIK3R1, PIM1, PIM2, PIM3, PIN1, PIP4K2C, PLA2G10, PLA2G1B, PLA2G2A, PLA2G4A, PLA2G7, PLAU, PLG, PLK1, PLK2, PLK4, PNMT, PNP, PNPLA2, POLA1, POLB, PORCN, PPARA, PPARD, PPARG, PPIA, PPME1, PPOX, PPP1CA, PREP, PRF1, PRKAA2, PRKAB1, PRKACA, PRKAG1, PRKCA, PRKCB, PRKCD, PRKCE, PRKCG, PRKCH, PRKCQ, PRKCZ, PRKDC, PRMT3, PRSS1, PSEN1, PSEN2, PSENEN, PSMB5, PTAFR, PTGER1, PTGER2, PTGER3, PTGER4, PTGES, PTGFR, PTGIR, PTGS1, PTGS2, PTK2B, PTK6, PTPN1, PTPN2, PTPN6, PTPRC, PTPRF, PTPRS, PYGL, PYGM, QPCT, QPCTL, RAF1, RAPGEF4, RARA, RARB, RARG, RBP4, RELA, RET, RGS4, RGS8, RHOA, RIPK2, ROCK1, ROCK2, RORA, RORB, RORC, RPS27, RPS6KA1, RPS6KA2, RPS6KA3, RPS6KB1, RXRA, RXRB, RXRG, S1PR1, S1PR3, SAE1, SCD, SCN10A, SCN2A, SCN3A, SCN4A, SCN5A, SCN8A, SCN9A, SELE, SERPINA6, SERPINE1, SGK1, SHBG, SHH, SIGMAR1, SIRT2, SLC10A2, SLC16A1, SLC18A2, SLC18A3, SLC1A1, SLC22A6, SLC28A2, SLC29A1, SLC5A1, SLC5A2, SLC5A4, SLC6A1, SLC6A11, SLC6A12, SLC6A13, SLC6A2, SLC6A4, SLC6A9, SLC8A1, SLC9A1, SMO, SMYD2, SNCA, SOAT1, SORD, SPHK1, SPHK2, SQLE, SRC, SRD5A1, SRD5A2, SREBF2, SRPK1, SSTR3, STAT3, STAT6, STK17A, STK17B, STS, SUMO1, SYK, TAAR1, TAB1, TACR1, TACR2, TACR3, TAOK1, TAOK3, TBK1, TBXA2R, TBXAS1, TDO2, TEK, TERT, TGFBR1, TGM2, THRA, THRB, TK1, TK2, TLR4, TLR7, TLR8, TLR9, TMIGD3, TNF, TNFRSF1A, TNK2, TNKS, TNKS2, TNNC1, TNNI3, TNNI3K, TNNT2, TOP1, TOP2A, TPMT, TRAP1, TRIM24, TRPA1, TRPC3, TRPC6, TRPM8, TRPV1, TRPV3, TRPV4, TSPO, TTK, TTR, TUBB1, TUBB3, TYK2, TYMP, TYMS, TYR, TYRO3, UBA2, UBA6, UGT2B7, UPP1, UQCRB, UTS2R, VCAM1, VCP, VDR, VEGFA, WEE1, WNT3A, XDH, XIAP, XPO1, YES1
Column: table1.xlsx-靶点去重-Comound_Tar
Caption: Click here for additional data file

Genes (244): ABCB1, ABCG2, ABL1, ACHE, ADAM17, ADH1C, ADORA2A, ADORA2B, ADRA1A, ADRA1B, ADRA1D, ADRA2A, ADRA2B, ADRA2C, ADRB3, AGTR1, AKT1, ALDH2, ALOX5, APH1A, APH1B, APOB, APP, BACE1, BACE2, BCHE, BCL2, BRD4, CACNA1C, CACNA1G, CAPN1, CAPN2, CASP1, CASP3, CASP7, CBR1, CCND2, CCR2, CDK1, CDK4, CDK5, CDK5R1, CDK9, CETP, CHRM1, CHRM2, CHRM3, CHRM4, CHRM5, CHRNA3, CHRNA4, CHRNA7, CHRNB2, CHRNB4, CNR1, CNR2, COMT, CRHR1, CSF1R, CSNK1D, CTSB, CYP19A1, CYP1A2, CYP2C19, CYP2C9, CYP2D6, CYP3A4, DNM1, DPP4, DRD1, DRD2, DRD3, DRD4, DRD5, DYRK1A, EGFR, EIF2AK2, EIF2AK3, ELANE, EPHA1, ERBB2, ERN1, ESR1, ESR2, F2, FAAH, FABP3, FGFR1, FGFR2, FOLH1, FYN, G6PD, GABBR1, GABRB2, GABRG2, GAPDH, GBA1, GRIA1, GRIA4, GRIN1, GRIN2B, GRK2, GRM1, GRM2, GRM5, GSK3A, GSK3B, GSR, HDAC9, HMGCR, HPGDS, HRH1, HRH2, HRH3, HSD11B1, HSP90AA1, HSPA1A, HSPA5, HSPA8, HTR1A, HTR1B, HTR1D, HTR2A, HTR2C, HTR4, HTR6, HTR7, HTT, ICAM1, IDO1, IGF1R, IL1B, IL2, INSR, JAK2, JAK3, JUN, KCNA3, KCNH2, KDR, KIT, LDHA, LDLR, LRRK2, MAOA, MAOB, MAP2K1, MAP3K5, MAPK1, MAPK10, MAPK14, MAPK3, MAPK8, MAPT, MC4R, MCL1, MERTK, MET, MME, MMP3, MMP9, MPO, MTNR1A, MTOR, NAE1, NCSTN, NGFR, NOS1, NOS2, NOS3, NQO1, NQO2, NR1H2, NR1H3, NR3C1, NR4A1, NTRK1, NTRK3, OPRD1, OPRM1, P2RX7, PARP1, PDE4A, PDE4D, PDGFRA, PDGFRB, PIK3R1, PIN1, PLA2G2A, PLA2G4A, PLA2G7, PLAU, PLG, PPARA, PPARD, PPARG, PPME1, PREP, PRKACA, PRKCA, PRKCB, PRKCD, PRKCE, PRKCG, PRKCQ, PRKCZ, PSEN1, PSEN2, PSENEN, PTGES, PTGFR, PTGS1, PTGS2, QPCT, RARA, RARB, RELA, RGS4, RHOA, RPS6KB1, RXRB, SERPINE1, SIGMAR1, SLC18A2, SLC18A3, SLC1A1, SLC6A1, SLC6A2, SLC6A4, SNCA, SOAT1, SPHK2, SRC, SSTR3, TBK1, TDO2, TGM2, TLR4, TNF, TNFRSF1A, TSPO, TTR, VCP, VEGFA
Column: table1.xlsx-靶点去重-交集
Caption: Click here for additional data file

Genes (1024): A2M, AATF, ABAT, ABCA1, ABCA2, ABCA7, ABCB1, ABCG2, ABL1, ACAT1, ACE, ACE2, ACHE, ACO1, ACOD1, ACSF3, ACSM2A, ACTC1, ACTG1, ADAM10, ADAM12, ADAM17, ADAM19, ADAMTS2, ADAMTS4, ADCY10, ADCYAP1, ADH1C, ADIPOQ, ADM, ADNP, ADORA2A, ADORA2B, ADRA1A, ADRA1B, ADRA1D, ADRA2A, ADRA2B, ADRA2C, ADRB3, AFP, AGER, AGRN, AGTR1, AIF1, AKT1, ALB, ALDH2, ALOX5, ANGPT1, ANGPT2, ANK3, ANKS1B, AOC3, APAF1, APBA1, APBA2, APBA3, APBB1, APBB2, APBB3, APC, APCS, APEX1, APH1A, APH1B, APLNR, APLP1, APLP2, APOA1, APOB, APOC1, APOD, APOE, APOL1, APOL2, APOL4, APP, APPL1, AQP4, ARC, ARPP21, ARRB2, ARSA, ARVCF, AS3MT, ASAH2B, ASTN2, ATN1, ATP13A2, ATP2A2, ATP2B3, ATP5F1A, ATP5F1C, ATP5PB, ATP5PD, ATP5PF, ATP5PO, ATXN1, ATXN2, ATXN3, AZIN2, B3GAT1, BACE1, BACE2, BAD, BAX, BCHE, BCL2, BDNF, BECN1, BIN1, BLMH, BLOC1S3, BLVRB, BPTF, BRD4, BRWD1, C1R, C20orf203, C21orf91, C4A, C4B, C9orf72, CACNA1A, CACNA1C, CACNA1D, CACNA1E, CACNA1G, CACNB2, CALB1, CALB2, CALHM1, CALM1, CALM2, CALM3, CALML3, CALML5, CALY, CAMK2G, CAPN1, CAPN2, CASP1, CASP2, CASP3, CASP4, CASP6, CASP7, CASP8, CASP9, CAST, CAT, CAV1, CAV3, CBR1, CBS, CCK, CCL2, CCL3, CCL5, CCND2, CCR2, CCR5, CCR7, CD27, CD28, CD2AP, CD300C, CD33, CD36, CD40, CD47, CD68, CD7, CDC42, CDK1, CDK4, CDK5, CDK5R1, CDK5RAP2, CDK9, CDKN3, CETP, CFAP410, CFAP43, CFH, CFL1, CFLAR, CGA, CGB3, CGB5, CGB7, CH25H, CHAT, CHCHD10, CHGA, CHGB, CHI3L1, CHMP2B, CHRFAM7A, CHRM1, CHRM2, CHRM3, CHRM4, CHRM5, CHRNA1, CHRNA10, CHRNA2, CHRNA3, CHRNA4, CHRNA5, CHRNA6, CHRNA7, CHRNA9, CHRNB1, CHRNB2, CHRNB3, CHRNB4, CHRND, CHRNE, CHRNG, CIB1, CLINT1, CLN5, CLOCK, CLSTN1, CLU, CNNM2, CNP, CNR1, CNR2, CNTF, CNTN4, CNTNAP2, CNTNAP5, COL25A1, COL6A1, COL6A2, COLEC12, COMT, COX4I1, COX5A, COX6B1, COX6C, CP, CPLX1, CPLX2, CR1, CREB1, CRH, CRHR1, CRLF2, CRP, CRYAB, CSF1R, CSF3R, CSMD1, CSNK1D, CST3, CSTB, CTNNA3, CTNNB1, CTSB, CTSD, CX3CL1, CX3CR1, CXCL12, CXCL8, CXCR4, CYB5A, CYCS, CYP19A1, CYP1A2, CYP2C19, CYP2C9, CYP2D6, CYP2E1, CYP3A4, CYP3A5, CYP3A7, CYP46A1, DAOA, DAPK1, DBH, DBN1, DCHS2, DCTN1, DCTN4, DCXR, DDIT3, DERL1, DGCR2, DGCR8, DHCR24, DISC1, DKK1, DKK3, DLG1, DLG4, DLGAP1, DLGAP2, DLST, DNAJC13, DNM1, DNM1L, DNMBP, DNMT1, DNMT3B, DOCK3, DOP1B, DPP4, DPYSL2, DRD1, DRD2, DRD3, DRD4, DRD5, DSCAM, DSCAML1, DYRK1A, ECE1, ECE2, EDA, EEF1A1, EGF, EGFR, EGR1, EGR3, EHMT1, EIF2AK2, EIF2AK3, EIF2S1, EIF4E, ELANE, ELF5, ELP6, ENO1, ENO2, EPHA1, EPM2A, EPOR, ERBB2, ERBB3, ERBB4, ERN1, ESR1, ESR2, ETS2, ETV6, EXOC3L2, F11, F2, FAAH, FABP3, FABP7, FAM107B, FAS, FDX1, FGFR1, FGFR2, FGFR3, FIS1, FKBP5, FLG, FLNA, FLOT1, FLT1, FLT4, FMO3, FMR1, FOLH1, FOS, FOXP2, FPR2, FRMD4A, FSTL1, FUS, FYN, G6PD, GAB2, GABARAPL1, GABARAPL2, GABBR1, GABRB2, GABRG2, GAD1, GAD2, GAL, GAP43, GAPDH, GART, GATA1, GATD3, GBA1, GCG, GDNF, GET1, GFAP, GFPT1, GFPT2, GHRL, GJA1, GLP1R, GLRX, GLS, GLUD1, GLUD2, GLUL, GNAQ, GNB3, GOLGA4, GOLGA7B, GOLPH3, GPC1, GPHN, GPR3, GPR34, GPR84, GPX1, GRB2, GRIA1, GRIA2, GRIA3, GRIA4, GRIK1, GRIN1, GRIN2A, GRIN2B, GRIN2C, GRIN2D, GRIN3A, GRIN3B, GRIP1, GRK2, GRM1, GRM2, GRM3, GRM5, GRN, GSAP, GSK3A, GSK3B, GSN, GSR, GSS, GSTO1, GSTO2, GSTP1, H1-2, HBA1, HCRT, HDAC9, HFE, HLA-A, HLA-DQB1, HLA-DRA, HLA-DRB1, HLA-DRB5, HLA-G, HLCS, HM13, HMBS, HMGB1, HMGCR, HMGN1, HMOX1, HMOX2, HNRNPA1, HNRNPA2B1, HPGDS, HPS4, HRC, HRH1, HRH2, HRH3, HSD11B1, HSD17B10, HSP90AA1, HSPA1A, HSPA4, HSPA5, HSPA8, HSPA9, HSPG2, HTR1A, HTR1B, HTR1D, HTR2A, HTR2C, HTR3A, HTR4, HTR6, HTR7, HTRA1, HTRA2, HTT, HVCN1, IAPP, ICAM1, IDE, IDO1, IFNAR1, IFNG, IGF1, IGF1R, IGF2R, IGLON5, IKBKB, IL10, IL18, IL18R1, IL1A, IL1B, IL1R2, IL1RN, IL2, IL4, IL6, IL6R, INA, INS, INSR, INSRR, IREB2, IRS1, ITIH4, ITM2B, ITPR1, ITPR3, ITSN1, JAG2, JAK2, JAK3, JCAD, JPH3, JUN, KALRN, KANSL1, KCNA10, KCNA2, KCNA3, KCNH2, KCNIP3, KCNN1, KCNN3, KCNN4, KDR, KIAA1191, KIDINS220, KIT, KLK6, KLK8, KLRD1, KLRG1, KRT14, KYAT1, LAD1, LAMP1, LDHA, LDHB, LDLR, LEP, LEPR, LIFR, LILRB1, LMNA, LOX, LPA, LPL, LPO, LRAT, LRP1, LRP2, LRP8, LRPAP1, LRRC37A, LRRC37A3, LRRK2, LSR, LTA, LTF, MAG, MALRD1, MAOA, MAOB, MAP1B, MAP1LC3A, MAP2, MAP2K1, MAP3K5, MAPK1, MAPK10, MAPK12, MAPK14, MAPK3, MAPK8, MAPK8IP1, MAPT, MARK1, MARK4, MASP2, MAZ, MBD5, MBP, MC4R, MCL1, MDH1, MECP2, MEGF10, MELTF, MEOX2, MERTK, MET, MICAL1, MICB, MINK1, MME, MMP3, MMP9, MOBP, MPO, MRO, MROH8, MS4A4A, MS4A6A, MS4A6E, MSR1, MSRA, MSRB2, MST1R, MT-ATP6, MT-CO1, MT-CO2, MT-ND1, MT-ND2, MT3, MTHFD1L, MTHFR, MTNR1A, MTOR, MTR, MTRR, MYC, MYO16, MYO18A, MYOCD, MYOM3, NAE1, NAT2, NCAM1, NCKIPSD, NCS1, NCSTN, NDRG2, NDUFS3, NDUFS4, NDUFV2, NECTIN2, NEDD9, NEFH, NEFL, NEFM, NGF, NGFR, NHLRC1, NLGN1, NLGN4X, NOS1, NOS2, NOS3, NOTCH1, NOTCH2NLC, NOTCH3, NOTCH4, NPC1, NPC2, NPEPPS, NPPB, NPY, NPY4R, NQO1, NQO2, NR1H2, NR1H3, NR3C1, NR4A1, NR4A2, NRG1, NRG3, NRGN, NRP1, NRXN1, NRXN3, NT5C2, NTF3, NTF4, NTRK1, NTRK2, NTRK3, NTS, NUCLEOLIN, OGDH, OGG1, OGT, OLFML3, OLIG2, OLR1, OPRD1, OPRM1, ORM1, OXT, P2RX7, P2RY6, PADI2, PAFAH1B1, PAPPA, PAPPA2, PARK7, PARP1, PAWR, PCDH11X, PCMT1, PCNT, PCSK1N, PDE4A, PDE4D, PDGFB, PDGFRA, PDGFRB, PDSS1, PDXK, PDYN, PEBP1, PECAM1, PEMT, PFKL, PFKM, PGF, PHF1, PICALM, PIGP, PIK3R1, PIN1, PINK1, PIP4K2A, PITRM1, PKNOX1, PLA2G2A, PLA2G3, PLA2G4A, PLA2G6, PLA2G7, PLAT, PLAU, PLCB1, PLCB4, PLD3, PLG, PLP1, PLTP, PMPCA, POLL, POMC, PON1, PON2, PPARA, PPARD, PPARG, PPME1, PPP1CB, PPP1R1B, PPP1R9B, PPP2CA, PPP2R3A, PPP2R3B, PPP3CA, PPP3CC, PPP3R1, PPP6C, PRB1, PRDM10, PRDX1, PRDX2, PREP, PRKACA, PRKCA, PRKCB, PRKCD, PRKCE, PRKCG, PRKCQ, PRKCZ, PRKN, PRL, PRND, PRNP, PSCA, PSEN1, PSEN2, PSENEN, PSMA5, PSMB8, PSMG1, PTGDS, PTGES, PTGFR, PTGIS, PTGS1, PTGS2, PTPA, PVALB, PZP, QKI, QPCT, RAB10, RAB3A, RAB5A, RAB7A, RABGAP1L, RAC1, RALGPS2, RAP2B, RARA, RARB, RBFOX3, RBM4, RBSN, RCAN1, RCAN2, RCAN3, RD3, REG1A, RELA, RELN, REST, RETREG1, RGS4, RHOA, RILPL1, RIPPLY3, RMDN3, RNF146, RPA1, RPS27A, RPS6KB1, RTN3, RTN4, RTN4R, RUNX1, RXRB, RYR3, S100A9, S100B, SAA1, SCARB1, SECISBP2, SELP, SEMA3A, SEMA3C, SEPTIN1, SERPINA3, SERPINE1, SERPINE2, SERPINI1, SETD1A, SHANK2, SHANK3, SIGMAR1, SIM1, SIM2, SIRT1, SLC17A6, SLC17A7, SLC18A2, SLC18A3, SLC19A1, SLC1A1, SLC1A2, SLC1A3, SLC22A1, SLC22A3, SLC2A1, SLC2A3, SLC30A6, SLC39A1, SLC5A3, SLC5A7, SLC6A1, SLC6A2, SLC6A3, SLC6A4, SNAP25, SNAP91, SNCA, SNCAIP, SNCB, SNCG, SNX5, SOAT1, SOD1, SOD2, SORCS1, SORCS3, SORL1, SORT1, SOSTDC1, SP1, SP4, SPAST, SPG21, SPHK2, SPRY4, SPTAN1, SPTLC1, SPTLC2, SQSTM1, SRC, SREK1IP1, SRR, SST, SSTR1, SSTR2, SSTR3, SSTR4, SSTR5, STH, STMN2, STUB1, STX1A, STX6, STXBP1, SV2A, SYN1, SYN2, SYNJ1, SYP, SYT1, TARDBP, TBK1, TBP, TCERG1, TCF20, TCP1, TDO2, TECPR2, TENT5A, TET1, TF, TFAM, TFCP2, TGFB1, TGM2, TH, THBS4, TIPRL, TKT, TLR2, TLR4, TM2D1, TMED10, TMEFF2, TMEM106B, TMEM108, TMEM119, TMEM230, TMEM97, TNF, TNFRSF1A, TNFRSF1B, TNFRSF21, TNFRSF4, TOMM40, TOP2A, TP53, TPH1, TPH2, TPPP, TPPP3, TREM2, TRIM9, TRPC4AP, TRPM7, TRPV6, TSHZ3, TSPO, TTBK1, TTC3, TTR, TUBA1B, TUBA4A, TXN, TYROBP, UBB, UBC, UBE2D2, UBE2L3, UBQLN1, UBQLN2, UCHL1, UGT1A4, UNC5C, UQCRC1, USP16, VAMP2, VCP, VDAC1, VEGFA, VIP, VLDLR, VPS13C, VPS26A, VPS26C, VPS35, VSNL1, WWC1, WWOX, XBP1, XPNPEP3, YRDC, YWHAE, YWHAH, YWHAQ, YWHAZ, ZKSCAN3
Column: table1.xlsx-靶点去重-AD_Tar
Caption: Click here for additional data file

Paper: PMC8097175 (part 1 of 2)
